Paper: PMC12048663
Source: Rummagene, which extracts columns of genes from supplementary tables. Genes are given as human symbols even where the study used another organism, and not in the table's order.

Column: 44318_2025_410_MOESM3_ESM.xlsx-Table_EV3-Table_EV3_Primers_of_quantitative_PCR_used_in_this_article
Genes (23): ZDHHC6 ZDHHC9 ZDHHC17 ZDHHC20 ZDHHC23 ZDHHC3 ZDHHC21 ZDHHC2 ZDHHC11 ZDHHC24 ZDHHC18 ZDHHC16 ZDHHC19 ZDHHC5 ZDHHC12 ZDHHC1 ZDHHC8 ZDHHC22 ZDHHC15 ZDHHC14 ZDHHC7 ZDHHC13 ZDHHC4

Column: 44318_2025_410_MOESM5_ESM.xlsx-proteinGroups-Unnamed_3
Genes (1273): HNRNPM HNRNPF USP7 POLR1B MRPS23 LIG3 RPL18 SDAD1 MTPAP DNTTIP2 CCT3 RPLP2 NKAP MYH10 EPRS1 POLR2B PBRM1 EXOSC3 NOC3L NOM1 TAF1C VRK2 EPB41L5 SGPL1 NOP56 MRPS25 RBBP6 PDS5B SCAF11 SYNCRIP AKAP1 EIF3F GAK CTTN RPS19 DEK KARS1 RBM15B ZNF346 MRPS31 CMSS1 SON NUP155 RSL24D1 SF3B1 CTCF DPM1 MRPS27 GIGYF2 RANBP1 TIMP2 SF3B4 DLGAP5 RCL1 GTF3C5 HNRNPUL1 PYGB BCCIP BOLA2 CDC73 PGM3 MYCBP2 RPF2 WDR6 MRPS10 ZNF22 PKP2 SRBD1 SEH1L THRAP3 SLC25A13 AKAP8L RBM14 ARGLU1 NUDT21 HNRNPA3 PTDSS1 MPHOSPH8 ZNF281 UHRF1 WDR55 MTHFD1L FUS ZNF638 GNL2 SLC25A3 MRPL24 SAFB2 WBP2 TSR1 ANKRD17 HSP90AA1 GRWD1 ABCF2 RNH1 TSLIG3A RBM25 BYSL GATA2 MRPS28 SHQ1 RANBP2 RPF1 PHGDH HSPA5 RPL27A ANKHD1 PWP1 SLC25A10 KIF23 KHDRBS1 AP2A2 SKP1 CBX5 TWNK TRMT2A FARS2 MATR3 SUPT16H NVL ANKZF1 RPL11 DNAJC11 LSG1 PATZ1 PFKM CFL1 HSPA8 TFAP2C RNF2 RPP30 NOL10 ZNF326 RPS20 RPL17 PSIP1 YWHAE CDK9 EXOSC2 CAPZB TMEM33 RAI1 SEC23B NAP1L1 TUFM TNRC6B SEC24B TOP1 S100A6 GALK1 DDX50 LUC7L3 WIZ RPL7A EIF2D CEBPZ MRPS14 RPL32 SNRPF NSF RPL34 SNRPA ALDOA IPO9 RPL37 MRPL16 RBM4B XPOT EIF4A3 NACA TBC1D10B EIF3D RARS1 SNRNP200 RSBN1L HTRA1 PRPSAP1 WDR75 HNRNPH1 RACK1 PPIA H1-3 NHP2 EIF4A1 CPSF7 HBS1L PHRF1 ZNF148 WDR12 HAT1 CAPN2 EXOSC9 AIFM1 RPS21 RPS25 CPSF1 PTCD3 NUP153 ARF4 CAD ZNF629 RPL13 PRIM2 KRT18 NUDT16L1 INTS4 SNRPD1 CHAF1A MEPCE ARL1 RPL22 HOXB9 RPS8 RPL23A ZC3H11A ATP2A2 FAM168B RRBP1 DAP3 ECM1 SART1 TRA2A METTL17 YTHDC1 BBX AURKB AFG2A DPY30 RTCA DLX3 TFB1M RPL38 MRPL9 RPS14 AHDC1 MRPL21 HPRT1 MTDH EIF3A ZNF598 YWHAZ URB1 MRPS17 PABPC4 FBXO11 GTF2H3 CNN3 CTPS1 USP54 IMP3 RPL5 EIF6 ARL6IP4 GPHN HNRNPAB NCAPD2 PPIL1 SMARCA5 TMPO TCP1 RPLP1 KIF2A TOP2A ALKBH5 GTF2H1 PCOLCE CTNND1 TNRC6A AP3M1 ERLIN1 YLPM1 MRPS2 RBBP4 RBM22 ECT2 SENP3 SURF4 TBL3 STAU1 MTHFD1 TFIP11 HIC2 PEF1 HELZ2 NIFK PRPF4 HP1BP3 EIF4G2 NOP2 MRPL15 RBPMS SEC61A1 AGK YTHDF3 TRIP12 RPS18 PPP2R1A ANAPC10 FAM120A SRP68 MRPS9 MRPL14 DHX33 LARS1 MCM6 RPL30 DHX37 DHX9 ALDH18A1 PCBP1 GTF3C4 DDB1 RBM6 CPEB4 IGF2BP2 RPS3A GLUL IK RPSA DOCK7 AP2B1 CSRP2 FUBP1 HUWE1 CIRBP SPEN EIF4A2 CKB NUMA1 DDX41 DHX15 RPL35A SLC25A5 BCOR SRSF3 NOL6 TASOR2 PSMD3 BOP1 UBA1 PWP2 EHMT1 BLM DDX46 TRIM28 H1-6 H3-3A DDX31 PPIL4 EWSR1 CHAF1B RIOX2 RAMAC NUFIP2 MRPL22 EXOSC1 MRPS22 CDK12 GADD45GIP1 PARP2 HNRNPH2 ANGEL2 AP3D1 MSX2 LRRC47 XPO1 RPS3 GTF2H4 MRPL11 PSMC4 DDX5 TRA2B RBM4 HASPIN NOSIP HNRNPU LMNB1 RCC2 AKAP8 RBMXL1 HOXC9 RBMX PHC2 ZFP64 SDHA NOP53 NUSAP1 MACROH2A2 SPOUT1 ERH SEC16A OTX1 CRNKL1 NOP9 EIF2S2 NTPCR NDUFS7 RPL22L1 AATF LDHB MYL6 USP10 MAP2K3 ESF1 NIP7 POLR2H HNRNPLL PRPF19 HSPG2 H1-2 NAF1 CCT7 SRSF6 PRRC2C RBM28 RMP64 APP NAV1 NOP58 AHCTF1 PRRC2B KLF16 RFC4 NKRF MRPL57 ZNF512 RFC1 RPAP2 NAA15 SRPK2 SLC25A11 BAG4 RBM42 YTHDF2 RPL7L1 YBX3 KPNA6 TRMT1L RBM39 PPAN MAP7 POP1 RFC2 DDX24 CDC42EP1 SART3 FEN1 ZBTB7A MECP2 ACLY TBL2 VDAC3 SUGP2 FTSJ3 UTP4 IMP4 LTV1 DNTTIP1 HNRNPL FCF1 KPNA3 MRPL20 SMARCC2 DDX27 MTHFD2 NAMPT FAM120B TUBB4B EHMT2 AGO2 SEC13 SNRNP40 TSG101 PRP4K SSB RBPJ RPS13 RC3H1 SRM PRDX2 KPNA4 MRPS12 DDX1 EIF4B NDUFS8 PPP2R2A RPL27 RSBN1 CDK13 HNRNPA2B1 ZNF827 SKI HNRNPUL2 RRP1B HMGXB4 AP2M1 PHF8 LBR CSTF1 DIMT1 CRTC2 RPS12 LLPH SRSF9 CNN2 CDKN2A NID1 MRPL3 NAA40 ZBTB43 PPIL2 GRSF1 NOL11 MRPL37 POLDIP3 METTL13 KHDRBS3 BAZ1A SMNDC1 KIF14 ERLIN2 GTSE1 MAP4 MSH6 SNX9 MRPS33 TUBB2B HYOU1 GMPPA ATP5F1C SMC2 PNN RPS24 IARS1 STT3B PPHLN1 CDC5L UPF1 CDC40 RCC1 HNRNPD MIDEAS RPL15 UBE3C SMC4 CHD2 ZCCHC8 DDX51 RPS11 SFPQ KIFC1 FASN DICER1 SNRPD3 H1-4 SRSF7 ACP1 NUP205 FARP2 AP2A1 SRP72 MYH9 CMAS ABCD3 DNAJC9 CCT6A MELK NUP85 PAX6 MCM5 TRIP13 TAF15 PDHA1 PKP4 CHD1L PTGES3 LENG8 EZH2 TRMT44 EXOSC8 ZCCHC17 PAICS SNRNP70 TRIM25 DDX6 INO80 ZCCHC9 PPIG RPS5 CKAP2 FTSJ1 LUC7L2 SARS2 BRIX1 RRP9 RBM3 XRCC6 HDLBP GNL3 SRSF1 N4BP2L2 KIF22 CAND1 THAP11 TTF1 PRPF31 RPS27A POLR1C NKX2-5 PSMD2 ILF2 TPX2 GEMIN4 PPP1CC KIAA1614 MPHOSPH10 TOP2B SMARCC1 INO80E MAP4K4 DHX8 RBMS1 CBX3 DHX57 MSI1 XRN2 FAU TIA1 SUPT5H COPA SRPK1 IGF2 CEP78 RALY IPO5 RACGAP1 GTPBP4 DDX47 PLRG1 COPB1 CAPRIN1 UBTF GRB2 PPP1R10 RRP12 AFG2B RBPMS2 PRDX6 YWHAQ SUZ12 FSAF1 TRMT10C PPP6C HMG20A RPL35 EEF1G ELAVL1 CCT8 PRKDC MRPL49 U2AF2 DHX36 EIF2AK2 ZIC2 RTRAF ATP5PO MRPS26 SF1 URB2 PAK1IP1 PCMT1 DKC1 GART NUP93 MCM7 CYFIP1 CWC22 FBLL1 HSPA9 BUB3 SYF2 ING5 CCT2 RPL10A RBM34 TUT7 DNM2 MRPS21 PLEC RRP8 SEMA3C ARCN1 NOB1 TOMM22 ACTG1 PYGL RPS15 ATP5F1A RPL4 TUBB3 PDCD6IP NOC4L RPS17 DNAJA1 MAZ LAS1L DDX56 MCM4 FMR1 NXF1 PRR3 CENPP TECR DHX30 STRAP UBAP2 ISG20L2 RPL3 PDCD11 MKI67 HCFC1 NMNAT1 WDR3 VPS37B KNOP1 MTCH2 CPNE3 HOXC4 HOXD11 TAF6L ZNF668 NPM3 KIF7 RPL36 ATG2A RPL36A ATXN2 ASCC3 COPE DARS1 PRDX1 EIF5B ZNF768 APOC3 UTP18 ZCCHC3 EFEMP1 RBM17 HDAC2 MYO1C UBAP2L DYNC1H1 PSMC5 PRKRA VARS1 CCT5 LSM12 IGFBP3 SYMPK AIMP2 EXOSC10 UQCRC2 PRPF8 PPP1CB MACROH2A1 CHEK1 RPS15A NONO KAT6A OTUD4 TSLIG3B LRPPRC AFDN NOP16 MPG USP36 EMD POP4 RPL8 MRPL4 RPN1 SEC23A OASL CDX2 FARSA PFKL PCBP2 ZNF512B IQGAP1 CSE1L CGGBP1 H1-10 EIF4E2 HSPH1 RPS28 C8orf33 RRP15 UTP25 WDR46 ERAL1 RPS16 DYNLL1 TUBB4A CDK5 RBM15 GNL3L SCAF8 NGDN TEX10 LYAR PUF60 RUVBL2 UTP15 DAZAP1 NOL7 MRPS6 MVB12A SF3B3 DSTN SRRM1 ATP5F1B MAGED1 BCKDK NSUN2 EBNA1BP2 RPS29 LARP7 YTHDC2 MCTS1 CTBP2 G3BP2 BRPF1 RPL19 ERCC3 LOX RPL9 HACD3 PRC1 CDCA8 EXOSC7 NOLC1 HK2 MTREX RPL37A CDK1 HIGD1A ENO1 TUBB8 RAVER1 KPNB1 HNRNPR GTF3C1 FAF2 ASCC2 RRP7A RAN AKAP17A TRIM27 GPATCH4 MRPS7 NOL9 CSTB FLII RAB10 PCNA TRIM21 RFC5 GTF3C2 ELP5 TIMM50 MMP19 PIP5K1A HEATR3 PSMC6 EEF2 H4C1 THAP12 NSA2 SACK1D G3BP1 OLA1 WDR77 GTPBP10 SF3B2 RPL6 SURF6 PRMT5 NFIC RPS27 DLX6 CAAP1 RPL13A TMA16 IRS4 WDR36 EXOSC4 FYTTD1 UTP11 PRPF40A ZNF358 SRRT ADNP RPL23 SSR4 POLRMT JUP DNAJC7 CCT4 DCXR ZC3H15 NOC2L SPATS2 CSNK1A1 ZC3HAV1 ARID2 STOML2 PES1 RPS23 HNRNPDL POLR2A RBM27 G6PD PHF14 C1orf35 NSD1 EIF3B PAX9 UTP14A PSMD6 MMS19 DDX39A TAF2 TCF20 NCAPG IPO7 PDCD7 MRPL47 CBX8 MRPL44 ZBTB21 KPNA2 HDAC1 SERPINH1 NPEPPS NDUFA9 DLX1 DHX40 BCLAF1 IGF2BP3 MRPL28 RPS27L EED PHF3 RIF1 C1R ZNF106 AIMP1 EXOSC6 DPF2 FANCI EIF3E THOC2 TASOR SRP9 PGK1 KRR1 ATIC LARP1 MOV10 PARP1 TCOF1 UPF3B XRCC5 GTF2I RPL28 BAG2 H3-7 CCDC137 ORC5 MRPL17 FLNA ILF3 EIF2B3 RFC3 MRPS18B RPS7 MRPL43 RBM5 FAM168A H3C15 EIF2B4 TXN RAE1 POLR2C CPSF4 RTCB DDX18 HNRNPK HERC2 NOP14 RBM19 CPSF6 SRP14 IFRD2 LDHA SNU13 UPF2 H2AX CHLSN ZC3HAV1L MSH2 PTBP1 RO60 RPL10 RPS4X PRDX4 GTPBP1 SAP18 WDR33 GLYR1 KPNA1 UTP3 NSD2 HEATR1 ACIN1 MAK16 GAR1 ALYREF SRSF5 ZNF622 TARDBP EYA4 FBL TFAP2A SPTY2D1 DDX52 RNMT DCAF13 DDX21 NPM1 WDR45 LGALS1 ZNF800 PINX1 NAT10 CSDE1 NFX1 FXR1 ZNF24 RPS19BP1 POLR1A SNRPE PRMT1 MAGT1 MRPS15 DNAJA2 WDR43 ASF1B RPL21 CDK5RAP1 MRPS34 IPO11 HERC5 RPL31 SRSF2 SRSF11 GPX4 CHTOP APOBEC3C DDX49 SRRM2 CLK3 KCMF1 ZNF462 SPATS2L KMT2A PNO1 REXO4 FXR2 MRPL10 PFN1 PSPC1 UBXN1 DCD FARSB CBX4 CHD1 DSP MDC1 RPL24 CPSF3 RPS2 MRPS5 COL5A1 C1QBP DRG1 GTPBP6 SCYL1 TUBA1C DDX10 YBX1 PRPF38B LYPLA2 DDX54 RRP1 RBM7 CAPZA1 GCN1 ABLIM1 UGDH MBD1 HSPD1 NUP160 CEP131 PYCR3 TRMT6 PHB2 BAZ1B PHF6 SAFB RBM12B NCBP1 XRN1 U2SURP ABCF1 CCAR2 PCK2 NUCLEOLIN MKRN2 SSRP1 GAPDH EGFL7 BMS1 INCENP VIM ZFC3H1 BRD1 ATXN2L NOL8 SND1 LPL TUBB6 MYBBP1A LARP4 DDX28 SMCHD1 FIP1L1 IMPDH2 RPL14 MRPL41 DDX55 PRRC2A SNW1 MCM3 KIF18B MRPL50 NEFM TUBB MRM3 ATAD3B SLC25A6 RPL26 NUP188 IGHMBP2 CCDC86 DCAF7 VIRMA SERBP1 RCN2 LRRC40 VDAC2 TSPO MRPS16 TERF2 MAP7D1 SMN1 ATAD3A WDR5 RPL7 EIF5A LYPLA1 EFTUD2 HSP90AB1 TENT4B SNRPD2 SNRPA1 COIL BAZ2A AHSA1 TIAL1 APBA2 EXOSC5 PKM STUB1 SMARCD2 ATP1A1 PUM3 YTHDF1 CCDC59 HADHB EIF4G1 HNRNPA0 UTP23 RPL18A PLK1 IGF2BP1 MRTO4 ELOC NOP10 THOC6 CHERP ZNF609 TMEM209 POLR1G PHB1 PGAM5 RRS1 HNRNPH3 ASF1A ZFR CPSF2 FUBP3 AGTRAP H1-0 POLR1E MRPL27 DIS3 MRPS35 CCDC80 MRPL23 UBR5 ADAR MRPL39 DDX17 APOBEC3B BANF1 ABT1 KRI1 KHSRP ARHGEF2 PTRH1 HOXA5 P4HB PI4KA DNAJA3 MRPL12 PRCC AAAS DDX20 ZNF592 COPG1 STRBP PSMC3 SLC16A1 BCAS2 GTF3C3 ZNF280C MRPL38 SRSF10 TRMT61A HOXB6 APRT LARP4B DUSP11 PELO DYNLT1 RSL1D1 WDR74 RPL12 RPL29 RPS6 RUVBL1 LSM14B
